Paper: PMC8960964
Gene lists read by software from the paper's tables and supplementary files (Rummagene). Names were converted to human gene symbols, whatever the organism studied; row order is not kept.

Column: fimmu-13-756928.nxml--Receptors
Caption: on patient survival in both breast cancer and lung cancer for further study ( **Table 2**)  The 20 candidate receptors associating with survival of both breast cancer and lung cancerHTR1BHTR2CHTR3AHTR3CHTR6DRD1DRD2DRD3DRD4DRD5ADRA2BCHRM2CHRM4CHRM5CHRNA3CHRNB4CHRNB1CHRNGCHRNB3CHRNA6
Genes (20): ADRA2B, CHRM2, CHRM4, CHRM5, CHRNA3, CHRNA6, CHRNB1, CHRNB3, CHRNB4, CHRNG, DRD1, DRD2, DRD3, DRD4, DRD5, HTR1B, HTR2C, HTR3A, HTR3C, HTR6
